Source: Rummagene, which extracts columns of genes from supplementary tables. Genes are given as human symbols even where the study used another organism, and not in the table's order.

Genes (20): ARG1, CCL2, CLEC5A, CXCL1, GAP43, GDNF, IL18, IL6, NGF, NLRP3, NPY, OPRL1, PTGS2, SLC12A5, SPRR1A, TLR4, TRPA1, TRPM8, TRPV1, VIP
Column: v1.xml-Table_1-Gene

Paper: PMC13606831
